Paper: PMC7287043
Gene lists read by software from the paper's tables and supplementary files (Rummagene). Names were converted to human gene symbols, whatever the organism studied; row order is not kept.

Column: Table_3.xlsx-human_genelists-G-protein_coupled_receptors
Caption: al., 2010; Kanehisa et al., 2016 for both mouse and human genes, found in **Supplementary Table S3**  Receptor type gene lists  Click here for additional data file
Genes (255): HTR2A PTGDR2 XPR1 ADGRD1 GPR156 OPN1MW3 FPR2 ADGRE1 AVPR1A SSTR5 PROKR2 P2RY13 OR10H1 HRH1 C5AR2 ADGRL4 PTGDR AVPR2 ADRA1D ADORA2B ADORA3 SSTR1 SSTR4 OR10H2 GPR50 GPR12 C5AR1 HTR1D ADRB2 ADGRG4 MC2R FZD7 GPRC5D OR10H4 OPRD1 GPR132 SFRP5 GALR1 RRH RXFP3 GPR119 GNB1L ADGRG2 GALR3 HTR2B RXFP4 TBL3 DRD4 ADRB1 NPBWR1 GPR26 OPRL1 S1PR3 OPN5 PTGER4 GPR52 ADGRB3 ADGRL3 HCRTR1 ADGRE3 GPR146 FFAR4 FZD4 NTSR1 ADGRE2 NPBWR2 GPR19 GPR6 OPN1SW OR5T2 CCKAR TAS1R3 ADGRB1 GRM1 OPRK1 CMKLR1 DRD2 FZD5 FRZB SLC52A3 MC3R LTB4R ADRB3 NMUR2 ADGRG5 GPR84 LPAR2 LTB4R2 CELSR1 GPR27 OR6T1 MLNR OR5T1 HRH3 GPR61 GRM7 HTR2C PROKR1 ADGRD2 P2RY14 GPR33 GPER1 ADGRG3 DRD5 PTAFR NMUR1 ACKR5 GRM3 HRH2 GPR68 OR56A4 MTNR1B GPR108 ADGRB2 GPR32 CHRM2 GPR78 CMKLR2 SFRP4 CELSR3 GNRHR OPN3 CYSLTR2 GPR63 BTRC NPFFR2 OR10H3 SFRP1 CHRM4 GPHRA SMO GPR88 CELSR2 GALR2 CNR2 PTGER3 ADRA2A ADGRL1 ADGRG6 SFRP2 CYSLTR1 OPN1MW CRCP OR10J5 PAQR7 GPR22 ADRA1B CHRM5 FZD9 HTR1F RGR GRM4 SSTR3 PTGIR GPR149 OPRM1 GPR101 TAS1R1 GPR34 KISS1R NPFFR1 OXTR S1PR1 ADRA2C MC5R ADRA2B FZD10 OR10H5 HTR6 FPR1 ADORA2A PTGFR GPR171 GPRC5B CASR ADGRG7 NPSR1 CHRM3 GRM6 GPR150 S1PR2 HCRTR2 MC4R MCHR2 DRD3 QRFPR OPN4 GPR107 ADGRG1 S1PR5 HTR1B HTR5A GPR87 GABBR1 GPRC5C SLC52A1 CHRM1 FZD6 CCKBR LPAR1 MCHR1 OPN1LW OR11H4 ADGRL2 P2RY12 PAQR8 LPAR5 GRM2 HRH4 FZD1 GPHRB OR11H7 FZD8 GPR62 AVPR1B GHSR GPR3 GPBAR1 SLC52A2 GPRC6A FPR3 PTGER1 GRM8 DRD1 LPAR3 GPR45 OPN1MW2 MTNR1A NTSR2 OR13F1 TAS1R2 GPR85 HTR4 CNR1 SSTR2 FZD3 C3AR1 GPRC5A MC1R ADORA1 HTR1E PTGER2 UTS2R TBXA2R OR56A5 OR5T3 GPR173 ADRA1A HTR1A RHO FZD2 GRM5 S1PR4 OR56A1 HTR7

Column: Table_3.xlsx-human_genelists-Cytokine_receptors
Caption: al., 2010; Kanehisa et al., 2016 for both mouse and human genes, found in **Supplementary Table S3**  Receptor type gene lists  Click here for additional data file
Genes (132): SLAMF6 ASGR2 BMPR2 VSTM5 IFNLR1 KIR2DL4 AGER SIGLEC5 LEPROTL1 CLEC4D IL1RAPL2 TAPBPL NGFR LILRB2 GP6 BMPR1B SIGIRR SLAMF8 IL21R KIR3DL3 IL1R2 CD209 TAPBP CLEC17A CD207 SIGLEC12 CLEC4E LILRB3 KIR2DS1 CLEC4M SIGLEC11 TARM1 KIR2DL3 A1BG CD33 LILRA1 IL1R1 TNFRSF17 MPL CLEC4G LAIR2 IL10RB LILRA5 CLEC4A IL20RB KIR2DS5 IL4R IL7R VSTM1 KIR2DL2 IL10RA ACVR2A IL20RA CLEC10A F3 IL36R KIR2DS3 SIGLEC7 CLEC19A KIR2DL1 IL9R MAG LY9 CLEC4C CSF2RB ACVRL1 LILRB1 CD84 IL18R1 LILRA6 SIGLEC14 CD79A IL22RA2 IL2RA IL2RB SIGLEC6 CEACAM21 CD274 LILRA4 ACVR2B KIR3DL1 FCER2 KIR3DS1 NCR3LG1 KIR2DS4 TGFBR2 KIR2DL5A CD48 LILRA3 SLAMF7 CD79B CD244 CD2 NCR1 EPOR SIGLEC16 CLEC4F IL18RAP ACVR1B IFNGR2 FCAR LILRB5 NCOR2 IL1RAPL1 KIR3DL2 ACVR1 SIGLEC8 LEPROT LILRA2 AMHR2 SLAMF1 TGFBR1 KIR2DL5B SLAMF9 HEPACAM BMPR1A CEACAM7 SIGLECL1 IGSF1 LILRB4 KIR2DS2 SIGLEC10 LAG3 SIGLEC9 ACVR1C IFNGR1 IL22RA1 IL33R IL1RAP LAIR1 CLEC6A ASGR1

Column: Table_3.xlsx-human_genelists-Ligand-gated_ion_channel_receptors
Caption: al., 2010; Kanehisa et al., 2016 for both mouse and human genes, found in **Supplementary Table S3**  Receptor type gene lists  Click here for additional data file
Genes (57): RYR1 GABRG2 SHROOM2 GLRA2 ATP6V1A RYR2 GABRA2 CHRNG ITPR2 HTR3A CHRNB2 GABRA4 TAS1R3 CHRFAM7A GABRD ATP6V1B2 SHROOM3 GLRB CHRNE ATP6V1B1 ATP5F1B GABRA6 GLRA3 GABRA1 GABRB2 GPRC6A CHRND GABRB1 GABRR1 GABRA5 TAS1R1 GABRG1 CHRNB4 ATP5F1A GABRE CHRNB3 ITPR3 ZACN GABRR3 HTR3D SHROOM1 GABRQ HTR3B GABRB3 GABRG3 GABRR2 GABRA3 HTR3C GLRA1 SHROOM4 CASR TAS1R2 HTR3E GABRP ITPR1 CHRNB1 RYR3

Column: Table_3.xlsx-human_genelists-Nuclear_hormone_receptors
Caption: al., 2010; Kanehisa et al., 2016 for both mouse and human genes, found in **Supplementary Table S3**  Receptor type gene lists  Click here for additional data file
Genes (43): AR ESRRB VDR NR3C2 ESRRG RARB NR2E3 NR1H4 NR1H3 ESR1 PPARA RXRA NR2E1 RXRG NR1I2 ESRRA NR1D1 NR4A3 NR2C1 NR1H2 NR2F2 THRA NR5A1 NR1I3 ESR2 PGR PPARD RXRB NR1D2 HNF4G RARG NR4A2 NR2F1 HNF4A THRB NR3C1 NR2F6 PPARG NR5A2 NR4A1 RARA NR2C2 NR6A1

Column: Table_3.xlsx-human_genelists-Protein_kise_receptors
Caption: al., 2010; Kanehisa et al., 2016 for both mouse and human genes, found in **Supplementary Table S3**  Receptor type gene lists  Click here for additional data file
Genes (23): ACVR2A TGFBR2 AMHR2 TGFBR1 FGFRL1 PIM2 SLAMF6 ACVR1B BMPR2 ACVRL1 PTK7 PDGFRL BMPR1B PIM3 ATP5MF-PTCD1 BMPR1A ACVR1C STAP1 PINK1 PTCD1 ACVR1 ACVR2B STAP2
